Paper: PMC8022202
Gene lists read by software from the paper's tables and supplementary files (Rummagene). Names were converted to human gene symbols, whatever the organism studied; row order is not kept.

Column: MSB-17-e10060-s006.xlsx-OSI-027_regulated_genes-Dataset_EV1_Differentially_expressed_genes_induced_by_OSI-027_Niraparib_and_Rucaparib
Caption: alteration of 613, 365, and 296 genes (|logFC| > 0.25, P‐value < 0.05, Dataset **EV1**)  Dataset EV1  Click here for additional data file
Genes (595): ABCF1, ADRB2, ADRM1, AGO2, AIMP2, AKAP12, AKIRIN1, AKR1B1, ALG13, ALG5, ALKBH7, ALYREF, AMD1, ANKRD1, ANKRD11, ANKRD40, AP1M2, AP2S1, AREG, ARHGAP29, ARIH2, ARL16, ARL4C, ARPC1B, ARPC2, ARPC5L, ATAD2, ATF4, ATG101, ATG5, ATP1B3, ATP2B1, ATP5F1A, ATP5MC1, ATP5MC2, ATP6V0B, AUP1, AURKA, AURKAIP1, B2M, BAG2, BATF3, BAZ1A, BCL7B, BID, BIRC2, BIRC5, BLCAP, BLOC1S2, BLVRB, BNIP3, BOLA3, BORCS8, BRI3, BRIX1, BTF3, BTG1, BZW1, C11orf24, C12orf57, C19orf33, C1orf122, C8orf33, CAMLG, CAVIN1, CBFB, CBX1, CCDC137, CCDC85B, CCDC86, CCM2, CCND1, CCND3, CCNQ, CD44, CD68, CD9, CDC42EP1, CDC42SE1, CDCA4, CDCA5, CDK6, CDKN1A, CDKN3, CDV3, CEBPG, CENPA, CENPK, CENPN, CENPV, CENPX, CEP57, CHCHD3, CHCHD4, CHIC2, CHMP4B, CKS1B, CLPTM1L, CLSPN, CLTB, CMBL, CMC2, CMSS1, CMTM7, CNOT9, COA4, COMMD5, COPRS, COTL1, CREBRF, CSNK1A1, CST6, CTSA, CTSD, CTSZ, CUEDC2, CXCL3, CYBA, CYCS, CYP1B1, CYREN, CYRIB, DAAM1, DCTPP1, DCUN1D5, DDAH2, DDX18, DDX21, DESI1, DKC1, DNAJB11, DNAJC9, DNMT1, DNPH1, DOHH, DPH2, DPH3, DPH7, DR1, DTYMK, DUS1L, DUSP14, DUSP5, DYNLL1, DYNLT1, E2F1, E2F4, EBNA1BP2, ECH1, EEF1A1, EEF1B2, EEF1D, EEF1E1, EEF2, EFHD2, EHD1, EI24, EIF2A, EIF2S2, EIF3D, EIF3E, EIF3F, EIF3H, EIF3J, EIF3L, EIF3M, EIF4A2, EIF4B, EIF4E, EIF4EBP1, EIF4G2, EIF5, EIF5A, ELOA, ELOC, EMC6, EMC8, ENOPH1, ERGIC3, ERH, ERVK3-1, ESD, ETF1, ETFB, EVA1A, EVI2A, EXOSC3, EXOSC4, FABP5, FAM107B, FAM241A, FAU, FBXW2, FCGRT, FDX1, FHL2, FJX1, FOSL1, FRMD6, FTH1, FTL, FXYD5, FYRD1, G0S2, GADD45A, GAPDH, GAR1, GAS6, GEMIN7, GGCT, GIPC1, GLRX5, GNA15, GNPNAT1, GPATCH4, GRK6, GRN, GRWD1, GSTP1, GTF2A2, GTF2E2, GTF2H2, GTPBP4, H2AZ1, H3-3B, HBEGF, HCCS, HCFC1R1, HEG1, HIGD1A, HLA-A, HLA-DRA, HLA-E, HMBS, HMGN1, HNRNPA1, HNRNPAB, HNRNPH1, HNRNPH3, HSD17B11, HSP90B1, HSPA8, HSPH1, ICMT, ID3, IER2, IFI27, IFI27L2, IFRD1, IFRD2, IGBP1, IMP4, IMPDH1, IMPDH2, INO80C, INPP1, IRAK1, ISOC2, ITGAE, ITGB1BP1, JOSD2, KCTD20, KLC2, KMT2A, KRT10, KRT19, LAGE3, LCN2, LDHA, LDHB, LETM1, LETM2, LGALS3, LLPH, LRR1, LRRC59, LSM1, LSM10, LSM5, LSM6, LTA4H, LYAR, MACROH2A1, MAP2K1, MAP2K3, MAP7D1, MARCKS, MCM3, MEA1, MGAT1, MGST3, MICOS10, MKI67, MRPL12, MRPL14, MRPL35, MRPL36, MRPL4, MRPL41, MRPS12, MRPS15, MRPS18B, MRPS26, MRPS5, MRTO4, MSANTD3, MTLN, MXI1, MYEOV, MYL9, NAA50, NACA, NAP1L1, NDUFAF3, NDUFAF8, NDUFS6, NFKB1, NHERF2, NIPA2, NKX3-1, NME1, NOLC1, NOM1, NOP16, NOP53, NPC2, NPM1, NR2C2AP, NRG1, NTMT1, NUCLEOLIN, NUDT14, NUDT15, NXT1, ODC1, OGFRL1, OPTN, ORAI1, ORMDL1, OXA1L, PAK1IP1, PARD6B, PAXX, PCSK7, PDAP1, PDCD2, PDLIM2, PDLIM4, PEA15, PFDN2, PFDN5, PGAM1, PGLS, PGP, PHF19, PHF5A, PHLDA2, PIM1, PITX1, PLAUR, PLEKHJ1, PNO1, PNRC1, POLE3, POLR1F, POLR1G, POLR2D, POLR2E, POLR3H, POLR3K, POP7, POU2F2, PPAN, PPIF, PPM1G, PPP1R14B, PPP2CA, PPP2R3C, PRDX5, PREB, PRELID1, PRPF4, PRPF40A, PRSS23, PSAP, PSAT1, PSMB4, PSMC3IP, PSMD12, PSME1, PSME3, PSMG3, PTDSS1, PTP4A1, PTPMT1, PTS, PYCR1, RAB13, RAB32, RAB5IF, RABAC1, RABEP1, RABL6, RAC1, RACK1, RAD23A, RALY, RAN, RANBP1, RBBP8, RBCK1, RBM17, RCAN1, REX1BD, RFK, RGMB, RGS10, RHOG, RIC8A, RIOK1, RNASEH1, RNASEH2B, RNF126, RNPS1, RP9, RRBP1, RRP15, RRP1B, RRP36, RRP7A, RRS1, RWDD1, RWDD4, S100A13, S100A2, SAR1A, SAT2, SCML1, SDC4, SDCBP, SDF2L1, SDHAF2, SEC11A, SEC61B, SERINC2, SERPINB1, SGTA, SH3GL1, SIGMAR1, SIVA1, SKA2, SLBP, SLC16A3, SLC17A5, SLC1A5, SLC25A3, SLC25A33, SLC25A6, SLC38A1, SLC39A3, SLC43A3, SLC52A2, SLC7A1, SLC7A5, SMAGP, SMIM12, SMIM13, SMIM15, SMIM29, SNRPA1, SNRPB, SNRPD1, SNRPG, SORBS2, SPCS3, SPDL1, SPHK1, SPTSSA, SQSTM1, SRA1, SRF, SRM, SRP19, SRP9, SRSF1, SRSF2, SRSF3, SRSF7, SRSF9, SS18L2, SSRP1, SSU72, ST13, STK40, SYNCRIP, TACC1, TACSTD2, TAF13, TAF9, TAGLN, TCEA3, TCEAL4, TCEAL8, TCF19, TCHP, TCOF1, TEX30, TFAM, TFDP1, TFRC, TIMCC, TIMM10, TIMM13, TIMM17A, TIMM44, TIMM50, TIMM8A, TIMM8B, TIMM9, TIMP3, TK1, TKT, TMA7, TMEM11, TMEM134, TMEM138, TMEM160, TMEM165, TMEM9B, TNFRSF12A, TNIP1, TNIP2, TNNT1, TOMM22, TOMM34, TOMM40, TOMM5, TOMM7, TP53RK, TPI1, TPM4, TPP1, TPRKB, TPT1, TPX2, TRAPPC3, TRIM16, TSEN15, TSSC4, TSTD1, TUBA1C, TUBB, TXNDC17, TXNL4A, UAP1, UBA52, UBE2D2, UBE2E3, UBE2F, UBE2G2, UBE2J2, UBE2M, UBE2N, UBE2S, UCHL3, UPP1, UQCC3, URM1, USB1, USP1, VAMP7, VASP, VAT1, VIM, VMP1, WDR43, WDR45B, WDR5, WDR77, WSB2, WTAP, YARS1, YKT6, YPEL3, YWHAH, ZC3H15, ZDHHC6, ZFAND2A, ZFAND3, ZMYND19, ZNF581, ZNF593, ZPR1, ZWINT, ZYX

Column: MSB-17-e10060-s006.xlsx-OSI-027_regulated_genes-Unnamed_3
Caption: alteration of 613, 365, and 296 genes (|logFC| > 0.25, P‐value < 0.05, Dataset **EV1**)  Dataset EV1  Click here for additional data file
Genes (345): ACTB, ACTG1, ACTN1, ACYP1, ACYP2, ADAM8, ADISSP, ADRB2, AHSA1, AJUBA, AKAP12, ANKRD1, ANKRD9, ANP32B, ANXA3, AP1M2, AP1S2, ARF4, ARFRP1, ARL3, ASF1B, ASXL1, ATF4, ATP6V1F, AURKA, BAG1, BAG2, BIRC5, BOD1, BORCS8, BPTF, BRD2, BRD3, BRK1, BSDC1, BTF3, BYSL, C19orf33, C1QBP, C4BPB, C6orf132, C6orf62, C8orf33, CALD1, CALM2, CARS1, CAV1, CAVIN3, CCDC69, CCDC80, CCDC85B, CCDC9B, CCN1, CCN2, CCND3, CDC20, CDC42EP2, CDC42EP3, CDK2AP2, CDKN1A, CDV3, CEBPG, CENPV, CENPX, CEP19, CHMP6, CHORDC1, CHST12, CKLF, CLIC1, CLIC3, CLSPN, CMTM7, CNBP, CNPY3, COA4, COXFA4, CSF3, CST7, CYCS, CYSTM1, DCTPP1, DCUN1D5, DDX18, DDX21, DKC1, DKK1, DNAJB6, DNPH1, DPH2, DRAP1, DTD1, DYNLT2B, E2F1, EBNA1BP2, EDF1, EDN1, EEF1D, EEF1E1, EIF2S2, EIF3J, EIF4A1, EIF4A2, EIF4EBP1, EIF5, EIF6, EMG1, ETF1, ETFB, FBXL15, FBXO32, FHL2, FJX1, FMNL1, FOSL1, FRMD6, FSTL3, FTL, GAR1, GAS6, GNAS, GNB2, GNPNAT1, GPR137, GPX8, GRPEL1, GSN, GTF2H2, HAGH, HBEGF, HINT2, HMGA1, HMSD, HNRNPA3, HNRNPD, HPCAL1, HPS1, HSPB1, HSPE1, ICOSLG, IDI1, IER3, IGFBP4, IMP4, INSIG1, INSIG2, IRF2BP2, JUND, KANK2, KIF5B, KLHDC3, KMT2A, KRT18, KRT7, LAGE3, LMAN1, LRRC26, LRRC59, LSM4, LTAP1, LYAR, MAP7D3, MARCKSL1, MCFD2, MCUB, MED10, MMD, MPC2, MPV17, MRPL12, MRPL14, MRPL23, MRPL27, MRPL34, MRPL4, MRPL41, MRPS12, MRPS34, MRTO4, MSMO1, MYADM, MYC, MYL9, NAA38, NCBP2, NDUFA6, NDUFB1, NEU1, NFKB1, NICOL1, NIFK, NME1, NME6, NOP16, NPC2, NPM3, NRG1, NSL1, NT5E, NTMT1, NUCLEOLIN, NUDT16, OARD1, OAZ1, ORAI3, OSBPL8, OTUB2, PABPC4, PAK1IP1, PAQR4, PAWR, PBDC1, PCLAF, PDLIM1, PDLIM2, PDLIM4, PDLIM5, PDZK1IP1, PGD, PHB1, PHF19, PINK1, PLAC8, PLAU, PLK1, PLK2, PNO1, PNRC1, POLR1D, POLR1F, POLR1G, POLR2J, POLR2L, PPAN, PPP1R11, PRADC1, PRSS3, PSAT1, PTGES2, PTGES3, PTP4A1, PUS1, PYCR1, RAN, RARRES2, RBCK1, RBMX, RCHY1, RCN1, RNF167, RNF213, RRAGC, RRAS, RRP7A, RRS1, RSL24D1, RTN3, RTN4, S100A2, SAA1, SAA2, SDC4, SELENOM, SEPTIN1, SERBP1, SERPINA1, SERPINB6, SERPINE1, SFXN4, SH3PXD2A, SLC16A3, SLC17A9, SLC1A3, SLC1A5, SLC25A6, SLC3A2, SLC7A5, SLX9, SMAGP, SMIM14, SMIM15, SMIM29, SMS, SMURF2, SNRPD1, SPDL1, SPOCD1, SPSB3, SRM, SRSF3, SRSF7, SSR2, SSR3, STC1, STMP1, TAF9, TAGLN, TAX1BP3, TDP2, TGFB2, TGFBR3L, TGM2, THBS1, TIAL1, TIMM10, TIMM13, TIMM8A, TIMM9, TIMP3, TMA16, TMEM107, TMEM138, TMEM258, TMEM38B, TNFRSF12A, TNIP1, TNRC6B, TOMM20, TOMM40, TPM1, TRIP6, TRPT1, TUBB6, TUBG1, TUSC2, UAP1, UBE2N, UBE2S, UCP2, UPP1, VASP, VAT1, VEGFA, VMP1, WDR43, WDR54, YARS1, YBX3, YDJC, ZBTB25, ZC3H15, ZNF593, ZNHIT1, ZNRD2, ZYX

Column: MSB-17-e10060-s006.xlsx-OSI-027_regulated_genes-Unnamed_6
Caption: alteration of 613, 365, and 296 genes (|logFC| > 0.25, P‐value < 0.05, Dataset **EV1**)  Dataset EV1  Click here for additional data file
Genes (272): ABCC3, ACTG1, ACYP1, ADAM8, ADAMTS6, ADRB2, AJUBA, AKIRIN1, ALKBH5, ANKRD1, ANKRD12, ANP32B, AP1M2, AP1S2, ARF4, ARHGAP29, ARHGAP5, ARRDC3, ASAP1, ASB2, ATF4, BBX, BCL3, BMP4, BNIP3, BRI3, BRK1, C4BPB, C6orf132, CALD1, CALM2, CARD19, CAV1, CAV2, CCDC80, CCN1, CDC42EP2, CDC42EP3, CDCP1, CDK2AP2, CDKN1A, CDV3, CEBPB, CEBPG, CENPX, CHIC2, CLIC3, CMPK1, CMTM7, CNN3, COA7, COXFA4L3, CST6, CTDNEP1, CTNNAL1, CYCS, CYP1B1, CYREN, CYSTM1, CYTH2, DBNL, DCUN1D5, DDIT4, DDX21, DHCR24, DKC1, DKK1, DNAJB6, DPM3, DRAP1, EBNA1BP2, EDN1, EEF1D, EEF1E1, EIF2S2, EIF3H, EIF3J, EIF3L, EIF5, EIF6, ELOVL6, EMG1, ENO2, FADS1, FAM107B, FAM114A1, FBP1, FDPS, FOSL1, FOSL2, FRMD6, GAPDH, GAR1, GAS6, GDF15, GFPT2, GIT1, GLS, GTF2H2, GTF2I, GUK1, HBEGF, HCCS, HIF1A, HIGD2A, HIPK2, HPCAL1, HSD17B7, ICOSLG, IDH3G, IDI1, IER2, IER3, IFRD1, IGFBP4, IGFBP6, IL6, INSIG1, IRF2BP2, IRF2BPL, ISG15, JUND, KLHDC3, KMT2E, KRT18, KRT7, KRT8, LAGE3, LAMTOR4, LAYN, LIMA1, LRRC59, LSM4, LYAR, LYSMD2, MAP2K3, MAP7D3, MARCKS, MARCKSL1, MCFD2, MED10, MGAT4B, MICB, MICOS13, MKNK2, MPLKIP, MRPL12, MRPL23, MRPL34, MRPL47, MSMO1, MYADM, MYEOV, MYL9, NCBP2AS2, NDRG1, NEDD4L, NEU1, NEXN, NHERF2, NIFK, NNMT, NOP16, NR2F2, OARD1, ODC1, ORAI1, ORAI3, OSBPL8, OTUB2, PAPOLA, PAWR, PBDC1, PCLAF, PDLIM2, PDLIM5, PDZK1IP1, PGAM1, PGD, PHF19, PLAC8, PLAU, PNO1, PNPLA2, PNRC1, POFUT4, POLD2, POLR1F, POLR1G, POLR2C, PPP1R14B, PROSER2, RAC1, RAD9A, RAN, RBCK1, RBMX, RCN1, REPIN1, REXO2, RGMB, RHEB, RRBP1, RRP7A, RRS1, SAA1, SAA2, SCD, SDF2L1, SERPINE1, SFPQ, SLC16A3, SLC1A5, SLC7A5, SLX9, SMIM15, SMIM29, SMS, SMURF2, SNRPD1, SPDL1, SQLE, SRRM2, SRSF3, SRSF7, SSR3, STMN1, STMP1, STX3, SUDS3, SUGP2, TAF12, TAGLN, TAX1BP3, TGM2, THBS1, TIMP3, TINAGL1, TMEM107, TMEM14B, TMEM165, TMEM80, TNFRSF12A, TOMM5, TPM1, TPP1, TRA2B, TRIB2, TRMT61A, TSEN34, TUBG1, TUSC2, TXNRD1, UAP1, UBAC1, UBC, UBE2N, UBE2S, UCP2, UROS, VASP, VAT1, VEGFA, VMP1, WDR45, WDR54, ZBTB25, ZBTB38, ZFAND2A, ZNF593, ZNRD2, ZYX

Column: MSB-17-e10060-s004.xlsx-Table_S1-Dataset_EV2_Genes_differentially_expressed_in_cluster_1_2_compared_with_cluster_0_of_untreated_MDA-MB-231_cells
Caption: Interestingly, these genes were highly enriched in the cellular compromise and movement pathways (Dataset **EV2**)  Dataset EV2  Click here for additional data file
Genes (117): ACTR1B, ANKRD1, ANXA1, ANXA5, AP1M2, ARPC3, ATP5F1B, AXL, B4GALT1, BBLN, BIRC5, BRI3, BSG, CAV2, CCN2, CCT2, CD151, CD63, CD9, CDK16, CENPA, CHMP3, COMMD6, CST1, CST4, CTSC, CXCL8, DDX10, DEK, DNAJA1, DNPH1, ECH1, EIF1AX, EIF5A, EMP3, ENO1, ERGIC2, EVA1A, FRMD6, FTL, FXYD5, GAPDH, GRN, GTF3A, H4C3, HCFC1R1, HPCAL1, IER3IP1, IFNGR2, KCTD20, KRT18, KRT19, KRT7, LDHB, LITAF, LMNA, LRRC61, LY6E, MCM7, MGST1, MRPL14, MRPL33, MTLN, MYEOV, MZT1, MZT2B, NACA, NDUFA9, NDUFB2, NENF, NPM1, NSRP1, NUDC, OGFRL1, PKM, PLAUR, PLEKHJ1, PMAIP1, PPP1CB, PSAP, PSMB3, PSMC5, QSOX1, RABL6, RACK1, RAN, RHEB, RHOBTB3, SDC4, SDCBP, SDHB, SERINC2, SLC25A3, SLC2A4RG, SPANXB1, SPCS2, SQSTM1, ST3GAL4, STARD7, STMP1, STRADB, SUMO1, SUMO3, TFDP1, TGM2, TM4SF1, TMBIM6, TMEM14B, TUBA1A, TUBA1B, TUBA1C, TXNL4A, UBC, UBE2S, VIM, ZNF580, ZNF706
